Paper: PMC3714283
Gene lists read by software from the paper's tables and supplementary files (Rummagene). Names were converted to human gene symbols, whatever the organism studied; row order is not kept.

Column: pone.0068233.pdf-5-Signaling
Genes (14): NLK MAX FLNA JUN MAP3K4 MAP3K13 MAP3K1 AKT1 ATF2 MEF2C MAPK8 MAPK8IP3 MAP2K4 MAP4K4
